Paper: PMC8276467
Source: Rummagene, which extracts columns of genes from supplementary tables. Genes are given as human symbols even where the study used another organism, and not in the table's order.

Column: 13048_2021_Article_837.nxml--Gene
Caption: were eligible for further analysis (Fig. 1 A, C and E). A total of **3**  Top ten differentially expressed genes in ovarian cancer than normal tissue in GSE54388LINC01105ITLN1WNT2BABCA8ADH1CCLDN15MGARPCALB2PRG4LHX2
Genes (9): ABCA8, ADH1C, CALB2, CLDN15, ITLN1, LHX2, MGARP, PRG4, WNT2B
